Paper: PMC11821540 (part 1 of 2)
Gene lists read by software from the paper's tables and supplementary files (Rummagene). Names were converted to human gene symbols, whatever the organism studied; row order is not kept.

Column: 41586_2024_8395_MOESM4_ESM.xlsx-T0-T14-gene
Genes (1594): ABCB1, ABHD14B, ABI2, ABI3, ABLIM1, ABRACL, ACADVL, ACAP1, ACOX1, ACP5, ACSL4, ACTA2, ACTB, ACTG1, ACTN1, ACTN4, ADAM10, ADAM19, ADAM8, ADAT2, ADD3, ADGRE5, ADGRG1, ADI1, ADRB2, AGTRAP, AHI1, AHNAK, AHR, AKAP13, AKAP5, AKIRIN2, AKNA, AKTIP, ALAS1, ALDOA, ALKBH7, ALOX5AP, ANAPC11, ANAPC16, ANKRD10, ANKRD12, ANKRD28, ANKRD36, ANKRD44, ANP32B, ANTKMT, ANXA1, ANXA2, ANXA2R, ANXA5, ANXA6, AOAH, AP1S2, AP2M1, AP2S1, APBB1IP, APLP2, APMAP, APOBEC3C, APOBEC3G, APP, APRT, AQP3, ARAP2, AREG, ARF1, ARF6, ARGLU1, ARHGAP18, ARHGAP30, ARHGAP45, ARHGAP9, ARHGDIB, ARHGEF3, ARHGEF7, ARID5A, ARID5B, ARL4A, ARL4C, ARL6IP5, ARL6IP6, ARLN, ARPC1B, ARPC2, ARPC3, ARPC5, ARPC5L, ARRB2, ASB2, ATM, ATOX1, ATP1A1, ATP1A4, ATP1B1, ATP5F1A, ATP5F1B, ATP5F1C, ATP5F1D, ATP5F1E, ATP5IF1, ATP5MC1, ATP5MC2, ATP5MC3, ATP5MF, ATP5MG, ATP5MJ, ATP5MK, ATP5PB, ATP5PD, ATP5PF, ATP6V0E1, ATP6V1F, ATP6V1G1, ATP8A1, ATRAID, ATRX, AURKAIP1, B2M, BABAM2, BANF1, BATF, BAX, BAZ1A, BBLN, BCAS4, BCL11B, BCL2, BCL2L1, BCL2L11, BCL3, BCLAF1, BEX3, BHLHE40, BIN2, BIRC3, BLVRA, BPTF, BRK1, BTF3, BTG1, BTG3, BTLA, BTN3A2, BUB3, BZW1, C11orf21, C12orf57, C12orf75, C14orf119, C18orf32, C19orf53, C1QBP, C1orf162, C1orf21, C3AR1, CACNA1D, CACNB3, CACYBP, CADM1, CALM1, CALM2, CALM3, CALR, CAMK1, CAMK4, CAP1, CAPG, CAPN12, CAPN2, CAPZB, CARD16, CASP1, CBFB, CBLB, CCAR1, CCDC107, CCDC47, CCDC69, CCDC85B, CCDC86, CCL3, CCL3L3, CCL4, CCL4L2, CCL5, CCM2, CCND2, CCND3, CCNG2, CCNH, CCNI, CCR4, CCR5, CCR6, CCR7, CCR8, CD109, CD151, CD160, CD177, CD2, CD200R1, CD226, CD244, CD247, CD27, CD28, CD300A, CD320, CD3D, CD3E, CD3G, CD4, CD40LG, CD44, CD46, CD47, CD48, CD5, CD52, CD53, CD55, CD58, CD59, CD6, CD63, CD69, CD7, CD74, CD79A, CD79B, CD82, CD84, CD8A, CD8B, CD9, CD96, CD99, CDC26, CDC37, CDC42, CDC42EP3, CDC42SE1, CDIP1, CDK2AP2, CDKN1A, CDKN2A, CELF2, CEMIP2, CENPC, CEP78, CERS5, CFAP36, CFL1, CFLAR, CGGBP1, CH25H, CHCHD10, CHCHD2, CHCHD3, CHD1, CHD2, CHD4, CHDH, CHMP2A, CHORDC1, CHST11, CHST12, CISD2, CISH, CITED2, CKLF, CLDND1, CLEC2B, CLEC2D, CLEC7A, CLIC1, CLIC3, CLTA, CMC1, CMC2, CMTM6, CMTM7, CNBP, CNIH1, CNN2, CNOT1, CNST, COL9A2, COMMD3, COMMD6, COMMD8, COPE, COPZ1, CORO1A, CORO1B, COTL1, COX17, COX4I1, COX5A, COX5B, COX6A1, COX6B1, COX6C, COX7A2, COX7A2L, COX7B, COX7C, COX8A, COXFA4, CPEB4, CPNE2, CREM, CRIP1, CRLF2, CRTAM, CRTAP, CSF1, CSF2, CSNK2B, CSRNP1, CST7, CSTB, CTBP1, CTLA4, CTSA, CTSB, CTSC, CTSD, CTSH, CTSW, CUL9, CX3CR1, CXCR3, CXCR4, CXCR6, CYBA, CYCS, CYLD, CYRIB, CYSLTR1, CYTH1, CYTIP, DAPK2, DAZAP2, DBI, DBN1, DCTN3, DDIT4, DDX17, DDX24, DECR1, DENND1B, DENND2D, DGKA, DGKD, DGKE, DGKH, DHRS7, DIAPH1, DNAJB1, DNAJB14, DNAJC1, DNPH1, DOCK8, DOK2, DPP4, DPP7, DRAP1, DSTN, DTHD1, DTNB, DUSP1, DUSP16, DUSP2, DUSP4, DUSP6, DYNLL1, DYNLRB1, DYNLT1, DYNLT3, DZIP3, EDF1, EEF1A1, EEF1B2, EEF1D, EEF1G, EEF2, EEIG1, EFHD2, EID1, EIF1, EIF3D, EIF3E, EIF3F, EIF3G, EIF3H, EIF3I, EIF3K, EIF3L, EIF4A2, EIF4B, EIF5A, ELK3, ELOB, ELOC, ELOVL5, EMB, EML4, EMP3, ENO1, ENTPD1, EOMES, EPB41, EPHX2, EPSTI1, ERH, ERI1, ERN1, ERP29, ESYT1, ETHE1, ETV3, ETV7, EVL, F2R, F5, FABP5, FAH, FAM107B, FAM110A, FAM133B, FAM162A, FAM3C, FANK1, FAS, FASLG, FAU, FBLN7, FCGR3A, FCMR, FCRL3, FCRL6, FFAR3, FGFBP2, FGL2, FGR, FHL1, FIS1, FKBP11, FKBP1A, FKBP3, FKBP5, FLNA, FLT3LG, FOS, FOSB, FOXP1, FOXP3, FRY, FTH1, FTL, FUNDC2, FURIN, FUS, FXYD5, FYB1, FYN, FYRD1, GABARAP, GABARAPL1, GABARAPL2, GABPB1, GADD45A, GADD45B, GADD45G, GALC, GALM, GAPDH, GATA3, GBP2, GBP5, GCC2, GCHFR, GEM, GHITM, GIMAP1, GIMAP2, GIMAP4, GIMAP5, GIMAP7, GK, GLIPR1, GLIPR2, GLRX, GLUL, GM2A, GMFG, GMPR2, GNA15, GNAQ, GNAS, GNG10, GNG2, GNG5, GNLY, GNPTAB, GOLGA4, GOLGA8B, GOLGB1, GPBP1, GPI, GPR171, GPR183, GPR25, GPR35, GPR65, GPX1, GPX4, GRAP2, GRINA, GRN, GRSF1, GSTO1, GSTP1, GTF3A, GTF3C6, GUK1, GYG1, GYPC, GZMA, GZMB, GZMH, GZMK, GZMM, H2AZ1, H3-3A, H3-3B, H4C3, HACD1, HADHB, HAPLN3, HCST, HELZ, HERPUD1, HIGD2A, HILPDA, HINT1, HLA-A, HLA-B, HLA-C, HLA-DMA, HLA-DMB, HLA-DPA1, HLA-DPB1, HLA-DQA1, HLA-DQB1, HLA-DRA, HLA-DRB1, HLA-DRB5, HLA-E, HLA-F, HLF, HMGB1, HMGN1, HMGN2, HMGN4, HMOX2, HNRNPA0, HNRNPA1, HNRNPF, HNRNPK, HNRNPLL, HOPX, HPGD, HPGDS, HPRT1, HSD17B11, HSP90AB1, HSP90B1, HSPA1A, HSPA5, HSPA8, HSPB1, HSPE1, HTATIP2, IBTK, ICA1, ICAM2, ICAM3, ICOS, ID2, ID3, IDH2, IDS, IER2, IER3IP1, IFI27L2, IFI44, IFI44L, IFI6, IFITM1, IFITM2, IFITM3, IFNAR2, IFNG, IFNGR1, IFNGR2, IGBP1, IGFLR1, IKBKE, IKZF2, IKZF3, IKZF4, IL10RA, IL10RB, IL12RB1, IL13, IL17RB, IL18R1, IL1R1, IL1R2, IL21R, IL26, IL27RA, IL2RA, IL2RB, IL2RG, IL32, IL33R, IL4, IL4R, IL5, IL6R, IL6ST, IL7R, IL9R, INPP1, INPP4B, INPP5F, IQGAP1, IRF3, ISCU, ISG15, ISG20, ITGA1, ITGA4, ITGAE, ITGAL, ITGAM, ITGAV, ITGB1, ITGB2, ITGB7, ITK, ITM2A, ITM2B, ITM2C, IVNS1ABP, JAK3, JAML, JPT1, JTB, JUN, JUNB, JUND, KAT2B, KCNA3, KCNN4, KDM1A, KDM5B, KDM6B, KDSR, KIF20B, KIF21A, KIF3A, KIR2DL4, KIR3DL1, KIR3DL2, KLF13, KLF2, KLF3, KLF6, KLRB1, KLRC1, KLRC2, KLRC3, KLRC4, KLRD1, KLRF1, KLRG1, KPNB1, KRAS, KRT10, KRT86, LAG3, LAIR1, LAIR2, LAPTM4A, LAPTM4B, LAPTM5, LASP1, LAT2, LAYN, LBH, LCK, LCP1, LCP2, LDHA, LDHB, LDLRAD4, LDLRAP1, LEF1, LENG8, LEPROTL1, LGALS1, LGALS12, LGALS3, LIF, LILRB1, LIMA1, LIMD2, LIME1, LIMS1, LITAF, LMAN1, LMF2, LMNA, LMO4, LNPEP, LOXL1, LPCAT1, LPP, LPXN, LRP10, LRRC61, LRRC8D, LSM2, LSM3, LSM4, LSM5, LSM6, LSP1, LTA, LTB, LY6E, LY9, LY96, LYAR, LYPLA1, LYST, M6PR, MACF1, MAF, MAGEH1, MAGOH, MAL, MAN1A2, MAN2B1, MAP1LC3A, MAP1LC3B, MAP2K3, MAP3K1, MAP3K5, MAP3K8, MAP4K1, MAPK1, MAPKAPK3, MAST4, MAT2B, MATK, MBNL1, MBOAT7, MBP, MCL1, MCUB, MDH2, MEA1, MEAF6, MED15, METTL8, MGAT4A, MICAL2, MIF, MIIP, MLEC, MON2, MPC2, MPHOSPH8, MRC1, MRPL14, MRPL17, MRPL3, MRPL33, MRPL51, MRPL52, MRPL54, MRPS24, MRPS33, MRPS6, MS4A1, MS4A6A, MSC, MSN, MT-ATP6, MT-ATP8, MT-CO1, MT-CO2, MT-CO3, MT-CYB, MT-ND1, MT-ND2, MT-ND3, MT-ND4, MT-ND4L, MT-ND5, MT-ND6, MT1E, MT1F, MT1X, MT2A, MTHFD2, MYADM, MYBL1, MYC, MYH9, MYL12A, MYL12B, MYL6, MYO1F, MYO1G, MZT2B, N4BP2L2, NABP1, NACA, NADSYN1, NAMPT, NAP1L1, NAP1L4, NBDY, NBPF14, NBPF26, NCF1, NCF4, NCKAP1L, NCOA1, NCOA3, NCOR1, NCOR2, NCR1, NCR3, NDFIP1, NDFIP2, NDUFA1, NDUFA12, NDUFA6, NDUFAB1, NDUFAF3, NDUFB1, NDUFB10, NDUFB11, NDUFB2, NDUFB3, NDUFB4, NDUFB5, NDUFC1, NDUFC2, NDUFS5, NDUFS6, NDUFV1, NDUFV2, NEDD8, NEK1, NEK10, NELFCD, NFATC2, NFKB1, NFKB2, NFKBIA, NFKBID, NFKBIZ, NHERF1, NHP2, NIBAN1, NICOL1, NIN, NINJ1, NINJ2, NKG7, NKTR, NLRC3, NLRP1, NMB, NME1, NME2, NME3, NMRK1, NOP10, NOP53, NOSIP, NPM1, NR1D1, NR3C1, NR4A1, NR4A2, NSA2, NSD3, NUCB2, NUDT16, NUDT5, NUP58, NUP98, NUTF2, OAS1, OASL, OAZ1, OCIAD2, ODF2L, OFD1, OGA, OGN, OGT, OS9, OST4, OSTF1, OTUD5, OXA1L, OXNAD1, P2RY8, PA2G4, PABPC1, PAG1, PAIP2, PARK7, PARP15, PARP8, PARVG, PASK, PATL2, PAXX, PBXIP1, PCED1B, PCNX1, PCSK7, PDCD1, PDCD4, PDCD5, PDCD6, PDE3B, PDE4B, PDE4D, PDE7B, PDIA3, PDIA6, PDLIM5, PEBP1, PECAM1, PELI1, PER1, PERP, PFDN2, PFDN5, PFKFB3, PFKL, PFN1, PGAM1, PGK1, PGLS, PGM2L1, PHACTR2, PHB2, PHF19, PHLDA1, PHPT1, PHTF2, PIK3AP1, PIK3IP1, PIK3R1, PIM1, PIM2, PIM3, PITPNC1, PKIA, PKM, PKN1, PLAAT3, PLAAT4, PLAC8, PLCL2, PLEK, PLEKHF1, PLEKHG3, PLIN2, PLN, PLP2, PMAIP1, PMCH, PMVK, PNISR, PNP, PNRC1, POLR1D, POLR2I, POLR2K, POLR2L, POMP, POR, POU2F2, PPA1, PPARG, PPDPF, PPIA, PPIB, PPM1B, PPM1G, PPM1K, PPP1CA, PPP1CB, PPP1CC, PPP1R15A, PPP1R18, PPP1R2, PPP2R2B, PPP2R5C, PPP3CC, PPWD1, PQBP1, PRDM1, PRDX1, PRDX2, PRDX3, PRDX5, PRDX6, PRELID1, PREX1, PRF1, PRKACB, PRKAR1B, PRKCH, PRKDC, PRMT2, PRNP, PRP4K, PRPF8, PRR13, PRR5L, PRRC2C, PRSS23, PSAP, PSMA2, PSMA6, PSMB1, PSMB10, PSMB3, PSMB6, PSMB8, PSMB9, PSMC5, PSMD1, PSMD8, PSME1, PSME2, PSTPIP1, PTDSS1, PTGDR, PTGDR2, PTGER2, PTGER4, PTGS2, PTMA, PTP4A3, PTPN1, PTPN13, PTPN22, PTPN4, PTPN6, PTPN7, PTPRC, PTPRCAP, PTPRJ, PTTG1, PXN, PYHIN1, PYURF, QTGAL, R3HDM4, RAB10, RAB11FIP1, RAB1B, RAB27A, RAB29, RAB33A, RAB37, RAB3GAP1, RAB4A, RAB5C, RABAC1, RABGAP1L, RAC1, RAC2, RACK1, RAD50, RALY, RAN, RANBP1, RAP1A, RAP1B, RAP1GAP2, RASA2, RASA3, RASAL3, RASGRP1, RASGRP2, RASSF1, RBKS, RBL2, RBM3, RBM39, RBM5, RBMS1, RBPJ, RBX1, RCAN3, REEP3, REEP5, REL, RELB, RESF1, REXO2, RGCC, RGS1, RGS10, RGS2, RHBDD2, RHOA, RHOB, RHOC, RHOG, RHOH, RIC3, RILPL2, RIPOR2, RNASEK, RNASET2, RNF125, RNF145, RNF149, RNF187, RNF19A, RNF213, ROMO1, RORA, RORC, RPA3, RPL10, RPL10A, RPL11, RPL12, RPL13, RPL13A, RPL14, RPL15, RPL17, RPL18, RPL18A, RPL19, RPL21, RPL22, RPL22L1, RPL23, RPL23A, RPL24, RPL26, RPL27, RPL27A, RPL28, RPL29, RPL3, RPL30, RPL31, RPL32, RPL34, RPL35, RPL35A, RPL36, RPL36A, RPL36AL, RPL37, RPL37A, RPL38, RPL39, RPL4, RPL41, RPL5, RPL6, RPL7, RPL7A, RPL8, RPL9, RPLP0, RPLP1, RPLP2, RPS10, RPS11, RPS12, RPS13, RPS14, RPS15, RPS15A, RPS16, RPS17, RPS18, RPS19, RPS19BP1, RPS2, RPS20, RPS21, RPS23, RPS24, RPS25, RPS26, RPS27, RPS27A, RPS27L, RPS28, RPS29, RPS3, RPS3A, RPS4X, RPS4Y1, RPS5, RPS6, RPS7, RPS8, RPS9, RPSA, RSBN1L, RSL1D1, RSL24D1, RSRP1, RTKN2, RTRAF, RUNX1, RUNX2, RUNX3, RWDD1, RYR2, S100A10, S100A11, S100A4, S100A6, S1PR1, S1PR5, SAMD3, SAMHD1, SAMSN1, SAP18, SARAF, SASH3, SAT1, SATB1, SCAF11, SCAND1, SCML4, SCP2, SDC4, SDCBP, SDF4, SEC11A, SEC14L1, SEC61B, SEC61G, SELENOK, SELENOM, SELENOT, SELENOW, SELL, SELPLG, SEMA4D, SEPTIN7, SERF2, SERINC5, SERP1, SERPINB1, SESN1, SESN3, SF1, SF3B1, SF3B5, SF3B6, SFPQ, SFXN1, SGK1, SH2D1A, SH2D2A, SH3BGRL, SH3BGRL3, SH3BP5, SH3YL1, SHMT2, SIGIRR, SIRPG, SIT1, SKAP1, SKIL, SKP1, SLA, SLA2, SLAMF1, SLAMF7, SLC16A1, SLC25A3, SLC25A5, SLC25A6, SLC27A2, SLC2A3, SLC39A8, SLC4A7, SLC66A3, SLC75A1, SLC9A9, SLF1, SLFN12L, SLFN5, SMAP2, SMARCC2, SMC4, SMC5, SMCO4, SMDT1, SMIM26, SMIM3, SMS, SND1, SNRPB, SNRPD2, SNRPD3, SNRPE, SNRPF, SNRPG, SNU13, SNX20, SNX3, SNX5, SNX9, SOCS3, SOD1, SORBS3, SORL1, SP100, SPATS2L, SPCS1, SPG7, SPINT2, SPN, SPOCK2, SPON2, SPRY1, SPTAN1, SQSTM1, SREK1, SRGN, SRI, SRP14, SRP9, SRRT, SRSF1, SRSF2, SRSF4, SRSF7, SS18L2, SSBP1, SSR2, ST13, ST3GAL1, ST8SIA4, STAM, STARD3NL, STAT3, STAT4, STING1, STK17A, STK17B, STK4, STN1, STOM, SUB1, SUMO1, SUMO2, SUN2, SUPT4H1, SUSD3, SYNE1, SYNE2, SYNGR1, SYNGR2, SYNRG, SYPL1, SYTL1, SYTL2, SYTL3, TAB3, TACC1, TADA3, TAF15, TAF1D, TAGAP, TAGLN2, TALDO1, TAOK3, TAP1, TAPBP, TBC1D4, TBC1D8, TBCA, TC2N, TCF7, TCN1, TENT5C, TERF2IP, TESPA1, TFDP2, TFRC, TGFBR2, TGFBR3, TGS1, THADA, THEM4, THEMIS, THOC2, TIAM1, TIGIT, TIMMDC1, TIMP1, TINF2, TLE5, TLK1, TMA7, TMBIM4, TMED2, TMED5, TMEM109, TMEM123, TMEM14B, TMEM14C, TMEM154, TMEM167A, TMEM219, TMEM230, TMEM243, TMEM258, TMEM273, TMEM50A, TMEM53, TMEM60, TMIGD2, TMSB10, TMSB4X, TMX4, TNFAIP3, TNFAIP8, TNFRSF13B, TNFRSF14, TNFRSF18, TNFRSF1A, TNFRSF1B, TNFRSF25, TNFRSF4, TNFRSF9, TNFSF10, TNFSF11, TNFSF13B, TNFSF8, TNIK, TNIP1, TOB1, TOMM20, TOMM22, TOMM5, TOMM7, TOX, TOX2, TPI1, TPM3, TPM4, TPMT, TPP1, TPR, TPST2, TPT1, TRA2B, TRABD2A, TRAF1, TRAF3, TRAPPC1, TRAT1, TRIM22, TRIP12, TRMT112, TSC22D3, TSEN54, TSHZ2, TSPAN13, TSPAN14, TSPAN2, TSPAN5, TSPO, TSPYL2, TTC16, TTC38, TTC39C, TTN, TUBA1A, TUBB, TXK, TXN, TXNDC11, TXNDC17, TXNIP, TYMP, TYROBP, UBA52, UBB, UBC, UBE2D2, UBE2D3, UBE2L6, UBE2V1, UBL3, UBL5, UCP2, UCP3, UGP2, UNC119, UPP1, UQCC5, UQCR10, UQCR11, UQCRB, UQCRC2, UQCRH, UQCRQ, USP11, USP15, USP16, USP28, USP3, USP4, UTRN, UXS1, UXT, VAMP2, VAMP5, VAMP8, VAV3, VBP1, VCAM1, VCL, VDAC1, VDAC2, VIM, VMP1, WASHC3, WDR77, WDR83OS, WIPF1, XBP1, XCL1, XCL2, YBX1, YME1L1, YPEL5, YWHAB, YWHAE, YWHAQ, YWHAZ, ZC2HC1A, ZC3H11A, ZEB2, ZFAND5, ZFP36, ZFP36L1, ZFP36L2, ZMAT2, ZMYM5, ZNF106, ZNF282, ZNF331, ZNF683, ZNF706, ZNHIT1, ZNRF1, ZYX

Column: 41586_2024_8395_MOESM5_ESM.xlsx-Sheet1-Gene
Genes (2172): A1BG, AAAS, AAMDC, AAMP, ABCB1, ABHD17A, ABI3, ABLIM1, ACAA2, ACACB, ACAT2, ACD, ACOT7, ACP1, ACSL5, ACTB, ACTG1, ACTL6A, ACTN1, ACTN4, ACTR2, ACTR3, ACYP1, ADA, ADAM10, ADAM19, ADAM8, ADAMTS10, ADAP1, ADD1, ADGRE5, ADGRG1, ADGRG5, ADRB2, ADRM1, ADSL, AGL, AGTPBP1, AGTRAP, AHCY, AHNAK, AHR, AHSA1, AIF1, AIP, AK2, AKIRIN2, AKNA, AKR1C3, ALDOA, ALKBH6, ALKBH7, ALOX5AP, ALYREF, ANAPC15, ANKRD36C, ANKRD54, ANLN, ANP32B, ANP32E, ANTKMT, ANXA1, ANXA2, ANXA4, ANXA5, ANXA6, AOAH, AP1B1, AP1G1, AP1M1, AP1S1, AP1S2, AP2S1, APAF1, APBA2, APBB1, APBB1IP, APEH, APEX1, API5, APLP2, APMAP, APOBEC3C, APOBEC3G, APOBEC3H, APOL6, APPL1, AQP3, ARAP2, ARF1, ARF5, ARF6, ARFGAP3, ARHGAP10, ARHGAP15, ARHGAP25, ARHGAP26, ARHGAP30, ARHGAP9, ARHGDIA, ARHGDIB, ARHGEF3, ARHGEF6, ARID1A, ARID2, ARID4B, ARID5B, ARL14EP, ARL4C, ARL6IP1, ARL6IP4, ARL6IP5, ARL6IP6, ARMH1, ARPC1A, ARPC1B, ARPC2, ARPC3, ARPC4, ARPC5, ARPC5L, ARRB2, ASCL2, ASF1B, ASPM, ATAD2, ATAD5, ATF7IP, ATF7IP2, ATG16L2, ATG3, ATL3, ATM, ATOX1, ATP1B3, ATP2A3, ATP2B1, ATP2B4, ATP5F1A, ATP5F1B, ATP5F1C, ATP5F1D, ATP5IF1, ATP5MC1, ATP5MC3, ATP5MF, ATP5MK, ATP5PB, ATP5PD, ATP5PF, ATP6V0D1, ATP6V0E2, ATP6V1E1, ATP8A1, ATP8B2, AUP1, AURKA, AURKAIP1, AURKB, B2M, B3GAT3, B4GALT1, BABAM2, BACH2, BANF1, BARD1, BATF, BAX, BAZ1B, BAZ2A, BCAP31, BCL2L1, BCL7B, BCL7C, BEX3, BEX4, BHLHE40, BIN2, BIRC3, BIRC5, BLM, BLOC1S1, BORCS6, BRCA1, BRCA2, BRCC3, BRD2, BRD7, BRF2, BRI3BP, BRIP1, BSG, BST2, BTF3, BTG1, BTN3A1, BTN3A2, BUB1, BUB3, BYSL, BZW1, C1QBP, C1orf162, C1orf21, C21orf58, C3orf38, CACYBP, CADM1, CALHM2, CALM1, CALM2, CALM3, CALR, CAMK4, CANT1, CANX, CAP1, CAPG, CAPN2, CAPNS1, CAPZA1, CARD16, CARHSP1, CARS1, CASP1, CASP4, CASP8, CASP8AP2, CAST, CBLB, CBR1, CBX3, CBX5, CCDC107, CCDC167, CCDC28B, CCDC88A, CCDC88C, CCL3, CCL3L3, CCL4, CCL4L2, CCL5, CCNA2, CCNB1, CCNB2, CCND3, CCNDBP1, CCNE1, CCNE2, CCNF, CCPG1, CCR1, CCR10, CCR2, CCR4, CCR6, CCR7, CCT4, CCT5, CCT6A, CCT8, CD101, CD160, CD164, CD2, CD200R1, CD226, CD244, CD247, CD248, CD27, CD28, CD300A, CD320, CD38, CD3D, CD3E, CD3G, CD4, CD40LG, CD44, CD47, CD48, CD5, CD52, CD53, CD55, CD58, CD6, CD63, CD69, CD7, CD74, CD79A, CD81, CD82, CD84, CD8A, CD8B, CD99, CDC20, CDC25A, CDC42, CDC42EP3, CDC42SE1, CDC45, CDC5L, CDC6, CDCA2, CDCA3, CDCA4, CDCA5, CDCA7, CDCA7L, CDCA8, CDK1, CDK2, CDK2AP2, CDK4, CDKN2A, CDKN2C, CDKN2D, CDKN3, CDT1, CEBPD, CENPA, CENPE, CENPF, CENPH, CENPK, CENPL, CENPM, CENPN, CENPO, CENPP, CENPU, CENPW, CEP295, CEP55, CEP78, CERK, CERS6, CES1, CFAP20, CFL1, CFLAR, CHAF1A, CHAF1B, CHCHD2, CHCHD3, CHCHD4, CHD9, CHEK1, CHI3L2, CHMP2A, CHMP7, CHST2, CHTF18, CIAO2A, CIAO2B, CIRBP, CISD3, CIT, CITED4, CKAP2L, CKAP5, CKLF, CKS1B, CKS2, CLDND1, CLEC2B, CLEC2D, CLIC1, CLIC3, CLN6, CLSPN, CLSTN3, CLTA, CMC1, CMC2, CMKLR1, CMTM3, CMTM6, CNIH4, CNN2, CNP, CNTRL, COA4, COA6, COL6A2, COLQ, COMMD4, COMMD6, COPE, COPS3, COPS9, COQ4, CORO1A, CORO1B, COTL1, COX17, COX4I1, COX5A, COX6A1, COX6B1, COX6C, COX7A2, COX7B, COX7C, COX8A, COXFA4, CPNE2, CPSF2, CPSF3, CPSF6, CPSF7, CRELD1, CRIP1, CRIP2, CRKL, CRLF3, CRTAM, CSE1L, CSGALNACT1, CSK, CSNK2B, CST7, CTBP1, CTBP2, CTDSP1, CTNNAL1, CTPS1, CTSA, CTSB, CTSC, CTSD, CTSH, CTSS, CTSW, CX3CR1, CXCR2, CXCR3, CXCR4, CXCR6, CXXC5, CYB561, CYB561D2, CYB5B, CYB5R3, CYB5R4, CYBA, CYC1, CYCS, CYFIP2, CYLD, CYRIB, CYTH1, CYTH4, DAZAP1, DBF4, DBI, DBNL, DCAF5, DCTN3, DCTPP1, DDB1, DDIT4, DDOST, DDRGK1, DDT, DDX23, DDX39A, DDX49, DEF6, DEGS1, DEK, DENND2D, DEPDC1B, DERA, DERL1, DFFA, DGKA, DGKQ, DHCR24, DHFR, DHRS7, DHX15, DHX8, DHX9, DIAPH1, DIAPH3, DLGAP4, DLGAP5, DNAJB1, DNAJC1, DNAJC8, DNAJC9, DNM1L, DNMT1, DNPH1, DOCK5, DOCK8, DOK2, DPM2, DPP3, DPP4, DPY19L4, DRAP1, DSCC1, DSN1, DSTN, DTHD1, DTL, DTYMK, DUSP1, DUSP2, DUSP28, DUT, DYNC1H1, DYNC2I2, DYNLL1, E2F1, E2F2, EBP, ECI1, ECT2, EEF1A1, EEF1B2, EEF1D, EEF1G, EEF2, EEIG1, EFHD2, EFTUD2, EHD1, EID1, EIF1, EIF2AK1, EIF2S1, EIF2S3, EIF3A, EIF3E, EIF3G, EIF3H, EIF3I, EIF3J, EIF3L, EIF4A1, EIF4A2, EIF4A3, EIF4B, EIF4E2, EIF4E3, EIF4G1, EIF4G3, EIF4H, EIF5A, EIF5A2, EIF6, ELK3, ELOB, ELOC, ELOVL1, ELOVL5, ELP6, EMB, EMC3, EMC6, EML4, EMP3, ENO1, ENPP4, ENSA, EOMES, EPHX2, EPS15, ERAL1, ERH, ERI1, ERN1, ERP44, ERV3-1, ESCO2, ESYT1, ETFDH, ETS1, EVI2A, EVI2B, EVL, EXOSC3, EXOSC8, EZH2, EZR, F2R, FABP5, FAF1, FAM53B, FANCA, FANCG, FANCI, FANCL, FAR1, FARSB, FAS, FASLG, FAU, FBL, FBXO5, FBXO6, FBXW5, FCER1G, FCGR3A, FCGR3B, FCMR, FCRL3, FCRL6, FDFT1, FDPS, FEN1, FERMT3, FEZ1, FGFBP2, FGL2, FGR, FH, FHL3, FIBP, FKBP3, FKBP5, FLNA, FLOT1, FLOT2, FLT3LG, FMNL1, FNBP1, FOS, FOSB, FOSL2, FOXM1, FOXO1, FOXP1, FOXRED1, FRMD8, FTH1, FTL, FUS, FUT7, FXYD2, FXYD5, FXYD7, FYB1, FYCO1, FYN, FYRD1, G6PD, GAB3, GABARAPL1, GABARAPL2, GADD45B, GALC, GALM, GAPDH, GAS7, GATA3, GBP1, GBP2, GBP4, GBP5, GCC2, GCHFR, GCSAM, GDI2, GEMIN2, GEN1, GET3, GET4, GGCT, GGH, GHITM, GIMAP1, GIMAP4, GIMAP7, GINS2, GINS3, GK5, GLB1, GLCCI1, GLIPR1, GLIPR2, GLRX, GLRX3, GLRX5, GLUL, GMCL1, GMNN, GMPS, GNAI2, GNAI3, GNB1, GNB2, GNG2, GNG5, GNGT2, GNL2, GNLY, GNPAT, GNPTAB, GOLGA4, GOLGA7, GOLM1, GON7, GPAA1, GPI, GPR108, GPR141, GPR171, GPR183, GPR65, GPRIN3, GPS2, GRAMD1A, GRAP2, GSAP, GSTK1, GSTO1, GSTP1, GTF3C1, GTF3C6, GTSE1, GUK1, GUSB, GYG1, GYPC, GZMA, GZMB, GZMH, GZMK, GZMM, H1-2, H1-3, H1-4, H1-5, H2AC11, H2AC12, H2AC13, H2AC14, H2AC15, H2AC16, H2AC17, H2AC19, H2AC20, H2AC6, H2AX, H2AZ1, H2AZ2, H2BC12, H2BC15, H2BC9, H3-3A, H3-3B, H3C2, H3C3, H3C8, H4C3, H4C8, HADH, HAPLN3, HAT1, HAUS1, HAUS2, HAUS4, HAUS8, HCFC1, HCFC1R1, HCST, HDAC1, HDAC2, HDDC2, HDDC3, HDGF, HEBP1, HELLS, HENMT1, HERPUD1, HES6, HINT1, HINT2, HIRIP3, HJURP, HLA-A, HLA-B, HLA-C, HLA-DMA, HLA-DPA1, HLA-DPB1, HLA-DQA1, HLA-DQB1, HLA-DRA, HLA-DRB1, HLA-DRB5, HLA-E, HLA-F, HMGA1, HMGB1, HMGB2, HMGB3, HMGN1, HMGN2, HMGN3, HMGXB4, HMMR, HNRNPA1, HNRNPA2B1, HNRNPA3, HNRNPAB, HNRNPC, HNRNPD, HNRNPDL, HNRNPF, HNRNPH3, HNRNPK, HNRNPL, HNRNPLL, HNRNPM, HNRNPR, HNRNPU, HNRNPUL1, HOPX, HPCAL1, HPGD, HPRT1, HPS1, HSD17B8, HSH2D, HSP90AA1, HSP90AB1, HSP90B1, HSPA14, HSPA1A, HSPA5, HSPA8, HSPB1, HSPD1, HSPE1, ICAM2, ICAM3, ICOS, ID2, ID3, IDH2, IDH3G, IDI1, IDS, IER2, IER5, IER5L, IFI16, IFI27L1, IFI27L2, IFI6, IFITM1, IFITM2, IFITM3, IFNG, IFNGR1, IFRD2, IGF2R, IGFBP7, IKZF2, IKZF3, IL10RA, IL16, IL18R1, IL18RAP, IL23R, IL2RB, IL2RG, IL32, IL4R, IL6R, IL6ST, IL7R, ILF2, ILF3, ILK, IMMP1L, IMMT, IMPDH1, IMPDH2, INO80E, INPP4B, INPP5D, INPPL1, INSIG1, IQGAP1, IQGAP2, IQSEC1, IRF1, ISG15, ISG20, ITCH, ITGA4, ITGA6, ITGAE, ITGAL, ITGAM, ITGAX, ITGB1, ITGB1BP1, ITGB2, ITGB3BP, ITGB7, ITK, ITM2A, ITM2B, ITM2C, JAK1, JAKMIP1, JAKMIP2, JAML, JPT1, JUN, JUNB, KANK2, KCNAB2, KCNQ5, KCTD20, KDSR, KEAP1, KHDRBS1, KIF14, KIF15, KIF20A, KIF20B, KIF21A, KIF22, KIF23, KIF2C, KIF4A, KIF5B, KIFC1, KIR2DL3, KIR3DL1, KIR3DL2, KLC1, KLF3, KLF6, KLRB1, KLRC1, KLRC2, KLRC3, KLRC4, KLRD1, KLRF1, KLRG1, KMT2E, KMT5A, KNL1, KNSTRN, KNTC1, KPNA2, KPNB1, KRAS, KRTCAP2, KTN1, LAG3, LAGE3, LAIR1, LAIR2, LAMP1, LAMTOR2, LAMTOR4, LAPTM5, LARP4, LASP1, LAT, LAT2, LBH, LBR, LCK, LCP1, LCP2, LDAF1, LDHA, LDHB, LDLRAP1, LEF1, LEPROTL1, LGALS1, LGALS3, LGALS3BP, LGALS9, LIG1, LILRB1, LIMD2, LIME1, LIMS1, LIN54, LITAF, LLGL2, LMAN2, LMF2, LMNA, LMNB1, LMNB2, LMO4, LNPEP, LNPK, LOC102724594, LPAR6, LPCAT1, LPGAT1, LPIN2, LRP10, LRR1, LRRCC1, LRRFIP1, LRRN3, LSG1, LSM2, LSM3, LSM4, LSM5, LSP1, LSR, LST1, LTB, LTBP4, LTK, LY6E, LYAR, LYN, LYPLA2, LYST, M6PR, MACF1, MACROH2A1, MAD2L1, MAD2L2, MAF, MAGOH, MAGOHB, MAL, MALT1, MAML2, MAN1A1, MAN2B2, MANF, MAP1LC3B, MAP2K3, MAP3K1, MAP3K5, MAP3K8, MAP4, MAP4K1, MAPK1, MAPRE1, MAPRE2, MASTL, MAT2A, MATK, MAZ, MBNL1, MBP, MCL1, MCM10, MCM2, MCM3, MCM4, MCM5, MCM6, MCM7, MCTP2, MCUB, MDFIC, MDH1, ME1, MEA1, MED15, MED30, MED4, MELK, METRNL, MFAP1, MFF, MFHAS1, MGAT4A, MGME1, MGST3, MIDN, MIEN1, MIF, MIS18BP1, MKI67, MLEC, MMADHC, MND1, MPC2, MPST, MRPL10, MRPL14, MRPL16, MRPL17, MRPL18, MRPL24, MRPL28, MRPL34, MRPL37, MRPL4, MRPL41, MRPL51, MRPL52, MRPL54, MRPS16, MRPS22, MRPS26, MRPS6, MRPS7, MSC, MSH2, MSH6, MSMO1, MSN, MSRB1, MT-ATP6, MT-ATP8, MT-CO1, MT-CO3, MT-CYB, MT-ND1, MT-ND2, MT-ND3, MT-ND4, MT-ND5, MT1E, MT2A, MTCH1, MTCH2, MTDH, MTFP1, MTFR2, MTHFD1, MTHFD2, MTPN, MTSS1, MVD, MXD3, MXD4, MXI1, MXRA7, MYADM, MYBL1, MYBL2, MYC, MYCBP, MYD88, MYDGF, MYH9, MYL6, MYO1F, MYO1G, MYO6, MYOM2, MZT2A, MZT2B, N4BP1, N4BP2, NAA16, NAA20, NAA38, NABP2, NACA, NAP1L1, NAP1L4, NASP, NBDY, NBEAL2, NBPF15, NCALD, NCAM1, NCAPD2, NCAPD3, NCAPG, NCAPG2, NCAPH, NCAPH2, NCF1, NCK2, NCOA7, NCOR2, NCR1, NCR3, NDC80, NDFIP1, NDUFA2, NDUFA6, NDUFA8, NDUFA9, NDUFAB1, NDUFAF3, NDUFAF8, NDUFB1, NDUFB10, NDUFB2, NDUFB3, NDUFB4, NDUFB6, NDUFB7, NDUFB9, NDUFS2, NDUFS6, NDUFS7, NDUFS8, NDUFV1, NDUFV2, NEIL3, NELFCD, NELFE, NELL2, NENF, NET1, NFATC2, NFATC3, NFIL3, NFKB1, NFKBIA, NFKBIZ, NFU1, NHERF1, NHP2, NIN, NKG7, NME1, NME2, NMUR1, NOG, NONO, NOP10, NOP16, NOP53, NOP56, NOSIP, NPC1, NPC2, NPDC1, NPM1, NPRL2, NQO2, NR1D1, NR1D2, NR2C2AP, NR3C1, NR4A2, NRDC, NRIP1, NRM, NSA2, NSD2, NSD3, NSG1, NSL1, NT5E, NUBP2, NUCB2, NUCKS1, NUDC, NUDCD2, NUDT1, NUDT21, NUDT4, NUF2, NUMBL, NUP107, NUP210, NUP50, NUP62, NUSAP1, NUTF2, OASL, OAZ1, ODC1, ODF2L, OIP5, OPTN, ORAI1, ORAI3, ORC6, ORMDL2, OSBPL5, OSTF1, OTUB1, OXCT1, OXNAD1, P2RY8, P4HB, PA2G4, PABPC1, PABPC4, PABPN1, PACSIN2, PAG1, PAICS, PALLD, PALM2AKAP2, PAM, PAQR4, PARK7, PARP1, PARP14, PARP15, PARP2, PARP8, PARVG, PASK, PATL2, PAXX, PBXIP1, PCBP1, PCBP2, PCED1B, PCLAF, PCNA, PCNT, PCYT1A, PCYT2, PDAP1, PDCD1, PDCD4, PDCD5, PDE3B, PDE4B, PDE4D, PDE7A, PDGFD, PDIA3, PDIA4, PDIA6, PDLIM1, PDS5B, PDXP, PECAM1, PEPD, PET100, PFDN5, PFKL, PFN1, PGAM1, PGAP6, PGD, PHACTR2, PHF19, PHF5A, PHGDH, PHPT1, PHTF1, PI16, PIK3AP1, PIK3IP1, PIK3R1, PIK3R5, PILRB, PIM1, PIM2, PIMREG, PIN1, PIP4K2A, PITPNC1, PKIA, PKM, PKMYT1, PLAAT3, PLAAT4, PLAC8, PLCB1, PLCG1, PLCG2, PLEC, PLEK, PLEKHF1, PLEKHG3, PLK1, PLOD1, PLP2, PLPBP, PLXND1, PNKD, PNP, PNRC1, PNRC2, POC1A, POLA1, POLA2, POLD1, POLD2, POLD3, POLDIP3, POLE2, POLE3, POLE4, POLR1F, POLR2F, POLR2G, POLR2H, POLR3K, POMP, POP4, POP7, PPA1, PPAT, PPDPF, PPIA, PPIB, PPIF, PPIL2, PPM1G, PPM1L, PPP1CA, PPP1CB, PPP1R15A, PPP1R18, PPP1R2, PPP1R7, PPP2R2B, PPP2R5C, PPP3CC, PPP4C, PRC1, PRDM1, PRDX1, PRDX2, PRDX3, PRDX4, PRDX5, PRDX6, PRELID1, PREX1, PRF1, PRIM1, PRIM2, PRKAA1, PRKAB1, PRKAG1, PRKCB, PRKCH, PRKCQ, PRKDC, PRMT2, PRNP, PROK2, PRPF19, PRPF40A, PRPSAP1, PRR5, PRR5L, PRSS23, PRSS57, PSAP, PSIP1, PSMA1, PSMA2, PSMA3, PSMA4, PSMA5, PSMA6, PSMA7, PSMB10, PSMB2, PSMB3, PSMB6, PSMB8, PSMB9, PSMC1, PSMC3, PSMC4, PSMC5, PSMD1, PSMD14, PSMD2, PSMD3, PSMD7, PSMD8, PSME1, PSME2, PSMG1, PSMG2, PSMG3, PSTPIP1, PTBP1, PTBP3, PTGDR, PTGDR2, PTGDS, PTGER2, PTGER4, PTGES3, PTMA, PTMS, PTP4A2, PTPA, PTPN18, PTPN22, PTPN4, PTPN7, PTPRC, PTPRCAP, PTPRE, PTPRJ, PTPRM, PTTG1, PWP1, PXMP2, PXN, PYCARD, PYHIN1, RAB18, RAB1B, RAB27A, RAB29, RAB2A, RAB35, RAB37, RAB5C, RAB5IF, RAB8B, RAB9A, RABAC1, RABGAP1L, RABL6, RAC1, RAC2, RACGAP1, RACK1, RAD21, RAD23A, RAD50, RAD51, RAD51AP1, RAD51C, RAD9A, RAE1, RALBP1, RALGDS, RALY, RAN, RANBP1, RANGAP1, RAP1B, RAP1GAP2, RAP2A, RAP2B, RAPGEF1, RASAL3, RASGRP1, RASSF1, RB1, RBBP4, RBBP7, RBBP8, RBFA, RBM15, RBM3, RBM42, RBM8A, RBMX, RBX1, RC3H2, RCAN3, RCBTB2, RCC2, RECQL, RECQL4, REEP5, REL, RER1, RESF1, RFC1, RFC2, RFC4, RFC5, RFTN1, RFWD3, RFXANK, RGCC, RGS10, RGS19, RGS2, RGS3, RGS9, RHBDD2, RHBDF2, RHOA, RHOC, RHOF, RHOG, RHOH, RIC3, RIF1, RIOK3, RIPOR2, RMI2, RNASEH2A, RNASEH2B, RNASET2, RNF149, RNF166, RNF167, RNF19A, RNF214, RNF34, RNPEPL1, RNPS1, ROCK2, ROMO1, RORA, RORC, RPA1, RPA2, RPA3, RPE, RPL10, RPL10A, RPL14, RPL15, RPL17, RPL18, RPL18A, RPL19, RPL21, RPL22, RPL23, RPL23A, RPL24, RPL26, RPL27A, RPL28, RPL29, RPL3, RPL30, RPL31, RPL32, RPL34, RPL35A, RPL36, RPL36A, RPL36AL, RPL37, RPL37A, RPL38, RPL39, RPL39L, RPL4, RPL41, RPL5, RPL6, RPL7, RPL7A, RPL8, RPL9, RPLP0, RPLP1, RPLP2, RPN1, RPN2, RPP38, RPS10, RPS14, RPS15, RPS15A, RPS16, RPS17, RPS18, RPS19, RPS2, RPS20, RPS21, RPS23, RPS24, RPS25, RPS26, RPS27, RPS27A, RPS27L, RPS28, RPS29, RPS3, RPS3A, RPS4X, RPS4Y1, RPS5, RPS6, RPS6KA1, RPS6KA5, RPS7, RPS8, RPS9, RPSA, RPTOR, RPUSD3, RRAS2, RRBP1, RRM1, RRM2, RRP36, RSL1D1, RTF1, RTN3, RTN4, RTRAF, RUNX2, RUNX3, RUVBL1, RUVBL2, S100A10, S100A4, S100A6, S1PR1, S1PR5, SAC3D1, SACK1D, SAE1, SAMD3, SAMHD1, SAMSN1, SAPCD2, SARAF, SARNP, SASH3, SASS6, SAT1, SATB1, SCAMP2, SCAMP4, SCAND1, SCCPDH, SCFD1, SCNM1, SCP2, SDF2L1, SEC61B, SEC61G, SELENOK, SELENOS, SELENOT, SELL, SELPLG, SEPHS2, SERF2, SERINC5, SERP1, SERPINB1, SERPINB6, SESN1, SET, SF3A3, SF3B2, SF3B3, SFPQ, SGO1, SH2D1A, SH2D2A, SH3BGRL, SH3BGRL3, SH3BP2, SH3BP5, SH3GLB1, SH3KBP1, SH3TC1, SH3YL1, SHCBP1, SHISA5, SHKBP1, SHMT1, SHMT2, SIGIRR, SIGMAR1, SIPA1, SIRPG, SIT1, SIVA1, SKA2, SKA3, SKAP1, SKAP2, SLA, SLA2, SLAMF1, SLAMF6, SLAMF7, SLBP, SLC15A4, SLC1A4, SLC1A7, SLC20A1, SLC25A3, SLC25A32, SLC25A5, SLC27A3, SLC29A1, SLC2A3, SLC38A2, SLC43A3, SLC4A10, SLC4A7, SLC75A1, SLC7A6, SLC9A9, SLCO4C1, SLF1, SLF2, SMAP2, SMARCC1, SMARCD2, SMC1A, SMC2, SMC3, SMC4, SMDT1, SMIM8, SMNDC1, SMPD4, SNAP29, SNF8, SNRNP70, SNRPA, SNRPB, SNRPB2, SNRPD1, SNRPD3, SNRPE, SNRPF, SNRPG, SNTB2, SNX17, SNX5, SNX8, SP140, SPAG5, SPATS2L, SPC24, SPC25, SPCS2, SPCS3, SPDL1, SPINT2, SPN, SPOCK2, SPON2, SPSB3, SPTAN1, SPTBN1, SQLE, SQSTM1, SRA1, SRGN, SRI, SRP9, SRPK1, SRPK2, SRRM1, SRRT, SRSF10, SRSF2, SRSF3, SRSF4, SRSF5, SRSF7, SRSF9, SSBP3, SSBP4, SSNA1, SSR3, SSR4, SSRP1, ST3GAL3, ST6GAL1, ST8SIA4, STARD3NL, STAT1, STAT3, STAT4, STIL, STING1, STIP1, STK10, STK17A, STK24, STK38, STK39, STMN1, STOM, STOML2, STT3B, SUB1, SUCLG1, SUMO1, SUMO2, SUMO3, SUN2, SUPT16H, SUPT4H1, SURF4, SUSD1, SUSD3, SUSD6, SYNCRIP, SYNE1, SYNE2, SYNGR1, SYPL1, SYTL1, SYTL2, SYTL3, TACC1, TADA3, TAF1B, TAGAP, TAGLN2, TALDO1, TANK, TAOK3, TAP1, TAPBP, TAX1BP1, TBC1D1, TBC1D19, TBC1D5, TBCB, TBK1, TBX21, TC2N, TCEA1, TCEAL8, TCERG1, TCF19, TCF7, TCIRG1, TCP1, TECR, TEDC1, TEFM, TENT5C, TERF2IP, TES, TESC, TESPA1, TFDP1, TFDP2, TFEB, TGFB1, TGFBR1, TGFBR2, TGFBR3, THEM4, THEMIS, THEMIS2, THOC3, THOC5, THOP1, THRAP3, TIAM1, TIGIT, TIMELESS, TIMM10, TIMM17A, TIMM50, TIMM8B, TIMP1, TIPIN, TK1, TKT, TLN1, TM4SF19, TM7SF3, TMBIM1, TMBIM6, TMED10, TMED2, TMED5, TMED9, TMEM106C, TMEM107, TMEM109, TMEM14A, TMEM14B, TMEM14C, TMEM160, TMEM161B, TMEM165, TMEM204, TMEM230, TMEM238, TMEM243, TMEM245, TMEM33, TMEM35B, TMEM50A, TMEM59, TMEM60, TMIGD2, TMPO, TMSB10, TMSB4X, TMUB1, TMX1, TMX4, TNFAIP3, TNFRSF1A, TNFRSF1B, TNFRSF25, TNFSF10, TNFSF14, TNFSF8, TNIP1, TOMM40, TOMM5, TOMM7, TOP2A, TOPBP1, TOR2A, TOR3A, TOX, TPGS2, TPI1, TPM3, TPM4, TPR, TPST2, TPT1, TPX2, TRA2B, TRABD, TRABD2A, TRADD, TRAF1, TRAF7, TRANK1, TRAT1, TRIM28, TROAP, TRPV2, TSC22D3, TSEN54, TSLIG3C, TSPAN14, TSPAN15, TSPAN2, TSPAN32, TSPAN4, TSPO, TST, TTC16, TTC38, TTC39C, TTC7A, TUBA1B, TUBA1C, TUBA4A, TUBB, TUBB4B, TUBG1, TWF2, TXK, TXN, TXNDC17, TXNIP, TXNRD1, TYMS, TYROBP, UBA52, UBB, UBC, UBE2A, UBE2C, UBE2E3, UBE2L3, UBE2L6, UBE2N, UBE2S, UBE2T, UBL3, UBL5, UBN1, UBR7, UBXN7, UCP2, UFD1, UHRF1, UMPS, UNG, UPP1, UQCC2, UQCRB, UQCRC1, UQCRFS1, UQCRQ, USB1, USP1, USP28, USP39, UTP20, UTP4, UTRN, UXS1, UXT, VAMP8, VASP, VAV3, VBP1, VCL, VCP, VDAC1, VDAC3, VIM, VOPP1, VPS26A, VPS29, VPS37B, VRK1, WAS, WDHD1, WDR1, WDR5, WDR54, WDR76, WDR83OS, WEE1, WIPF1, WIPI2, WNK1, XBP1, XCL1, XCL2, XPO1, XRCC5, XRCC6, YARS1, YBX1, YEATS4, YIF1A, YIF1B, YIPF5, YPEL3, YWHAB, YWHAE, YWHAH, YWHAQ, YWHAZ, ZAP70, ZBP1, ZBTB16, ZBTB38, ZBTB7A, ZEB2, ZFP36, ZFP36L2, ZFPM1, ZFR, ZNF101, ZNF207, ZNF367, ZNF410, ZNF593, ZNF600, ZNF664, ZNF672, ZNF683, ZNF736, ZW10, ZWILCH, ZWINT, ZYX
